Paper: PMC10718451 (part 2 of 2)
Gene lists read by software from the paper's tables and supplementary files (Rummagene). Names were converted to human gene symbols, whatever the organism studied; row order is not kept.

Column: pone.0295288.s008.xlsx-Bic_up-Nearest_Ensembl; pone.0295288.s008.xlsx-Bic_up-Gene_Name
Caption: List of the genes located on the opened chromatin regions by AR ligands.(XLSX)  Click here for additional data file
Genes (71): ACMSD ANO6 ANXA1 AP2B1 ARHGAP21 ARHGEF7 ASXL2 ATP8A1 ATRNL1 AXDND1 BRINP3 CAMSAP2 CCDC6 CDH7 CLASP2 CNTNAP2 COL15A1 CPOX CUL1 DCAF12L1 DCX DEPDC1B DHX35 DPP6 DZANK1 ENPP6 FGG FOXN2 FSTL5 GPR37 HUNK IL37 KIAA0825 LACTB LRRC70 MALSU1 MFAP4 MRPS31 MYH15 NEDD4L NTRK2 OXCT1 PDE1C PHF14 PLEKHG1 PRDM2 PRR32 PTCHD4 RAD51AP2 RBBP8 RGPD2 RPL13A SCARB2 SEC63 SLC38A1 SNX9 ST8SIA4 SVIL SYCP3 TECRL TRUB1 TTF2 TXNRD1 XYLT1 ZAP70 ZBTB20 ZNF462 ZNF583 ZNF658 ZNF727 ZP4

Column: pone.0295288.s008.xlsx-Bic_down-Nearest_Ensembl
Caption: List of the genes located on the opened chromatin regions by AR ligands.(XLSX)  Click here for additional data file
Genes (841): AADAT ABCB11 ACKR3 ACOT12 ACOX3 ACTL7B ADAM29 ADAMTS12 ADAMTS3 ADAR ADCY8 ADGRB3 ADGRL2 ADTRP AFF3 AGAP3 AGPAT4 AIMP1 AKAP12 AKT3 ALCAM ALDH1L2 AMMECR1L ANK1 ANK2 ANK3 ANKAR ANKFY1 ANKRD23 ANKRD45 ANKRD7 ANKS1B ANO1 ANTXR2 AP1AR ARAP1 ARAP2 ARHGAP23 ARHGEF12 ARHGEF18 ARHGEF19 ARHGEF26 ARHGEF28 ARHGEF6 ARL4A ARMCX6 ARPP21 ARSB ARTN ASCC3 ASPA ATAD3A ATAD3B ATF6 ATF7IP2 ATL2 ATOH1 ATP11A ATP1B4 ATP2C2 ATP6V1B1 ATP8A1 ATP8B2 ATPSCKMT ATXN7L1 AUH AZIN2 B4GALT5 BACH2 BAIAP2L1 BANK1 BCAR3 BCHE BCKDHB BCL11B BCL2 BCORL1 BDKRB1 BDP1 BEND5 BFSP2 BICD1 BMF BMP3 BMP4 BPIFC BPNT2 BRINP3 BRSK2 BTBD9 C11orf87 C13orf42 C16orf78 C2CD4B C2CD5 C7orf33 C8orf34 C8orf82 C9orf153 CA13 CA4 CAB39 CACNA2D1 CACNB2 CADM2 CALCRL CALN1 CAMP CAMTA1 CAND2 CARD18 CARD8 CASD1 CBLB CBLL2 CBLN1 CBLN4 CCDC91 CCL4L2 CCN1 CCNG1 CCT8L2 CD38 CDCA5 CDH12 CDH18 CDH19 CDH20 CDH7 CDH9 CDKN3 CDX4 CDYL CEACAM3 CEP162 CEP164 CFAP74 CHD1 CHIC1 CHIC2 CHL1 CHM CHRNB3 CHST1 CHSY3 CIDEA CIMIP6 CLDN1 CLDN17 CLDN8 CLEC3A CLMB CLSTN2 CMC1 CMTM7 CNKSR2 CNTN1 CNTN4 CNTN5 CNTNAP2 CNTNAP3 CNTNAP5 COA1 COL11A1 COL4A6 COX11 COX7B2 COXFA4 CPA3 CPEB1 CPLANE1 CPNE8 CPS1 CR2 CREM CRYGS CSMD1 CSMD3 CSNK1G3 CSNK2A2 CTBP2 CTNND2 CWF19L2 CXADR CXCL1 CXCL12 CXorf51B CYB5R4 CYP26B1 CYRIA CYSLTR1 DAB1 DACH1 DACH2 DAOA DAPK2 DCAF12L1 DCC DCDC1 DCHS2 DDX10 DDX3Y DDX60 DEFB115 DENND2A DEPDC7 DGKB DGKH DGKK DIRAS3 DLD DLX1 DMAC1 DMD DMRT2 DNAJB5 DNAJC13 DPP10 DPYD DRC2 DSC3 DSG2 DUSP10 DUSP5 DUSP6 DYNAP DYNC2H1 E2F7 EBF2 EFCAB13 EFR3A EGFL7 EGFR EGLN1 EHF EIPR1 ELAVL2 ELMO1 ELMOD1 EMC2 ENSA EPHA4 EPHA5 EPHA7 EPHB1 EPM2A EPX ERG ESRRG EXD3 EXOC1 EXOC5 EXT1 EYA3 FABP1 FAM135B FAM13C FAM204A FAM234B FAM47C FARP2 FASLG FBXO15 FBXO33 FEM1C FGF20 FIG4 FIGNL2 FLRT1 FMR1NB FNIP2 FOXL1 FOXN1 FOXN2 FUT9 FYN FZD1 GALNT10 GALNT15 GALNT17 GALNT5 GALNT7 GALNTL6 GALR1 GCK GDAP2 GFI1 GFPT2 GFRA2 GHITM GK5 GMPR2 GNAL GNAZ GNB1L GNE GNG2 GNPDA2 GOLGA8N GOLPH3 GOLPH3L GPBP1 GPM6A GPR101 GPR137C GPR149 GPR151 GPR34 GPR85 GPRIN3 GRHL1 GRIA1 GRIK2 GTF2IRD1 GUCY1A2 GYS2 H1-8 HABP2 HACE1 HAS2 HCN1 HCRTR2 HDAC9 HECW2 HHAT HIF3A HINT1 HIPK3 HLA-DRB5 HMGN5 HROB HS3ST1 HSP90AA1 HSPA4 HTR2A HTRA1 HUNK HYCC2 IFNA4 IGF1 IGSF3 IL20RB IL6R IMPA2 INHBB INPP1 INPP4B INSM2 IRF2 ITGA6 ITM2A IZUMO3 JADE1 JPH1 KANK2 KAZN KCNC2 KCNE3 KCNH5 KCNH8 KCNIP4 KCNJ18 KCNJ3 KCNJ5 KCNK9 KCNN2 KCNU1 KCTD16 KCTD17 KCTD2 KDM4C KDM6B KHDRBS2 KHDRBS3 KIAA0825 KIAA1217 KIAA1549 KIF16B KIF21B KIF2A KLHDC7A KLHL32 KRTAP9-7 KSR2 KTI12 LACTBL1 LARGE1 LARP7 LCMT1 LDLRAD3 LETM2 LGI1 LIFR LINGO2 LMO1 LOC102725191 LPCAT1 LRATD1 LRBA LRRC53 LRRK1 LRRTM1 LRRTM3 LSM14A LSM5 LUZP2 LYPLAL1 LYVE1 MAB21L2 MACF1 MAEL MAF MAGEB6 MAGEC3 MANSC1 MAOA MAP2 MAP4K3 MAP9 MAPK10 MAST4 MAU2 MCCC2 MED28 MEF2C METTL18 METTL21C METTL4 MFAP3 MGAT4C MGAT5 MGST2 MICAL2 MIER1 MIGA1 MIS18BP1 MKNK2 MLF2 MLLT10 MMP16 MMP27 MOB2 MOXD1 MRI1 MROH2B MRPL23 MRPS25 MRPS28 MRPS31 MSI2 MSTN MTNR1A MTRF1L MYO16 MYO18B MYO3B MYRIP NAIP NANOS1 NAP1L3 NAV3 NBN NBPF10 NCOA4 NDUFS4 NEDD4 NETO2 NEURL1 NEUROD4 NFIB NFIC NFKB2 NKAIN2 NKX1-1 NKX2-8 NMUR2 NPAS2 NPIPB11 NPTX2 NPY2R NR1I2 NR3C2 NRCAM NRP1 NRXN3 NSMAF NSMCE2 NT5C2 NTRK3 NUBP1 NUP210 NYX OLA1 OPHN1 OPRM1 OR10A4 OR10G4 OR11H12 OR11H2 OR1L8 OR2T5 OR4A5 OR51F1 OR52A5 OR8B2 OR9I1 OTOF OTOG OTOL1 OTOR OXCT2 OXR1 PACS1 PAH PALD1 PALM2AKAP2 PAM PAQR3 PARP8 PAX6 PCDH11Y PCDH15 PCDH7 PCSK9 PDE1C PDE3A PDE7A PDS5B PEX5 PHF14 PIK3C3 PIM1 PIP4K2A PITPNM2 PKD1L3 PKIB PKP4 PLA2G3 PLA2G4A PLCL1 PLD5 PLEKHG1 PLEKHM3 PLXNA1 PNLDC1 POM121L12 POU3F4 PPFIA2 PPM1F PPP1R12A PPP2R2B PPP2R3A PRDM8 PRDX6 PRELID2 PRLR PROKR2 PROS1 PRR16 PRR20D PRSS23 PTF1A PTN PTPN1 PTPN9 PTPRD PTPRG PTPRM PTPRQ PTPRT PTX3 PUS7L PXDNL QSOX1 QTGAL RAB12 RAB30 RAB3B RABGAP1 RAD51B RAI14 RALA RALGAPA2 RALGPS1 RALYL RAN RAP1GAP RAPGEF6 RARB RASSF6 RBM41 RCE1 RELN REPS2 RFC3 RFK RFPL3 RGS18 RHEB RIGI RIMS2 RLBP1 RNASE1 RNF13 RNF220 RNF222 RNF8 RNGTT ROBO1 ROBO2 RORB ROS1 RP1 RPA4 RPAP2 RPRM RPRML RPS6KA2 RRP15 RTTN RUNX2 RYR3 SAMD3 SAP30BP SARDH SCAF8 SCG2 SCN2A SDF4 SDS SEC61A1 SELENOK SEMA5A SEMA6D SENP2 SEPTIN2 SERGEF SERP2 SERPINA11 SETD9 SFMBT2 SFXN5 SGCD SH3RF1 SHISAL2B SHTN1 SIAH3 SIM2 SIPA1L2 SLC12A2 SLC12A6 SLC17A1 SLC1A3 SLC22A23 SLC25A52 SLC2A10 SLC2A11 SLC38A3 SLC38A4 SLC38A9 SLC39A10 SLC39A8 SLC6A1 SLC6A13 SLC6A2 SLC6A3 SLC7A3 SLCO3A1 SLCO4C1 SLCO5A1 SLIT2 SLITRK1 SMARCAD1 SMIM15 SMIM23 SMURF1 SMYD3 SNORC SNTG1 SOCS1 SORCS1 SP140L SPAG16 SPANXN4 SPATA22 SPATA7 SPC25 SPOCK1 SPOCK3 SPTSSB SRFBP1 SRGAP1 SRSF11 SSPN SSTR1 ST8SIA4 STAP2 STARD4 STK17B STON2 STOX2 SULF2 SYT14 SYTL3 TACSTD2 TAF5 TANC2 TANGO6 TASP1 TBC1D12 TBC1D22A TBC1D32 TBC1D3D TCF12 TEAD1 TECRL TENM2 TENT4B TERF2 TEX29 TEX9 TFAP2B TFG TFPI2 TGM1 TGM5 THNSL2 THOC1 THSD4 THSD7A TIAM2 TINAG TLL1 TM4SF4 TM6SF1 TMC2 TMEM108 TMEM130 TMEM131 TMEM132B TMEM17 TMEM170B TMEM178B TMEM218 TMEM247 TMEM25 TMEM270 TMEM64 TMEM80 TMEM86A TMEM98 TMOD2 TMOD3 TMPRSS4 TMPRSS9 TMSB4Y TNFRSF19 TNFSF18 TNIP2 TNR TOX2 TPK1 TRABD2B TRAM1L1 TREH TRIB1 TRIM16 TRIM32 TRIM42 TRIM49 TRIO TRPC4 TSHZ3 TSKS TSPAN14 TSPAN5 TTC1 TTC23 TTC29 TTC39C TXLNG TXNDC5 TYK2 UBE2D2 UBE2E2 UGGT1 UGT3A1 UNCX UPP2 USH2A USP1 USP24 USP40 VAMP4 VBP1 VDAC2 VEGFC VIPR1 VPS8 VSIG1 WNT3 XPC XTBD1 XYLT1 YIPF5 YJU2B YPEL1 YTHDF1 ZBBX ZBED3 ZC3H12C ZC3H15 ZCCHC2 ZFAND3 ZFP64 ZFR2 ZFTA ZFY ZHX2 ZKSCAN2 ZMYM6 ZNF148 ZNF257 ZNF267 ZNF277 ZNF280D ZNF385B ZNF407 ZNF45 ZNF521 ZNF587 ZNF605 ZNF658 ZNF678 ZNF692 ZNF703 ZNF778 ZNF850 ZNHIT6 ZPLD1 ZSCAN31

Column: pone.0295288.s008.xlsx-Bic_down-Gene_Name
Caption: List of the genes located on the opened chromatin regions by AR ligands.(XLSX)  Click here for additional data file
Genes (844): AADAT ABCB11 ACKR3 ACOT12 ACOX3 ACTL7B ADAM29 ADAMTS12 ADAMTS3 ADAR ADCY8 ADGRB3 ADGRL2 ADTRP AFF3 AGAP3 AGPAT4 AIMP1 AKAP12 AKT3 ALCAM ALDH1L2 AMMECR1L ANK1 ANK2 ANK3 ANKAR ANKFY1 ANKRD23 ANKRD45 ANKRD7 ANKS1B ANO1 ANTXR2 AP1AR ARAP1 ARAP2 ARHGAP23 ARHGEF12 ARHGEF18 ARHGEF19 ARHGEF26 ARHGEF28 ARHGEF6 ARL4A ARMCX6 ARPP21 ARSB ARTN ASCC3 ASPA ATAD3A ATAD3B ATF6 ATF7IP2 ATL2 ATOH1 ATP11A ATP1B4 ATP2C2 ATP6V1B1 ATP8A1 ATP8B2 ATPSCKMT ATXN7L1 AUH AZIN2 B4GALT5 BACH2 BAIAP2L1 BANK1 BCAR3 BCHE BCKDHB BCL11B BCL2 BCORL1 BDKRB1 BDP1 BEND5 BFSP2 BICD1 BMF BMP3 BMP4 BPIFC BPNT2 BRINP3 BRSK2 BTBD9 C11orf87 C13orf42 C16orf78 C2CD4B C2CD5 C7orf33 C8orf34 C8orf82 C9orf153 CA13 CA4 CAB39 CACNA2D1 CACNB2 CADM2 CALCRL CALN1 CAMP CAMTA1 CAND2 CARD18 CARD8 CASD1 CBLB CBLL2 CBLN1 CBLN4 CCDC91 CCL4L2 CCN1 CCNG1 CCT8L2 CD38 CDCA5 CDH12 CDH18 CDH19 CDH20 CDH7 CDH9 CDKN3 CDX4 CDYL CEACAM3 CEP162 CEP164 CFAP74 CHD1 CHIC1 CHIC2 CHL1 CHM CHRNB3 CHST1 CHSY3 CIDEA CIMIP6 CLDN1 CLDN17 CLDN8 CLEC3A CLMB CLSTN2 CMC1 CMTM7 CNKSR2 CNTN1 CNTN4 CNTN5 CNTNAP2 CNTNAP3 CNTNAP5 COA1 COL11A1 COL4A6 COX11 COX7B2 COXFA4 CPA3 CPEB1 CPLANE1 CPNE8 CPS1 CR2 CREM CRYGS CSMD1 CSMD3 CSNK1G3 CSNK2A2 CTBP2 CTNND2 CWF19L2 CXADR CXCL1 CXCL12 CXorf51B CYB5R4 CYP26B1 CYRIA CYSLTR1 DAB1 DACH1 DACH2 DAOA DAPK2 DCAF12L1 DCC DCDC1 DCHS2 DDX10 DDX3Y DDX60 DEFB115 DENND2A DEPDC7 DGKB DGKH DGKK DIRAS3 DLD DLX1 DMAC1 DMD DMRT2 DNAJB5 DNAJC13 DPP10 DPYD DRC2 DSC3 DSG2 DUSP10 DUSP5 DUSP6 DYNAP DYNC2H1 E2F7 EBF2 EFCAB13 EFR3A EGFL7 EGFR EGLN1 EHF EIPR1 ELAVL2 ELMO1 ELMOD1 EMC2 ENSA EPHA4 EPHA5 EPHA7 EPHB1 EPM2A EPX ERG ESRRG EXD3 EXOC1 EXOC5 EXT1 EYA3 FABP1 FAM135B FAM13C FAM204A FAM234B FAM47C FARP2 FASLG FBXO15 FBXO33 FEM1C FGF20 FIG4 FIGNL2 FLRT1 FMR1NB FNIP2 FOXL1 FOXN1 FOXN2 FUT9 FYN FZD1 GALNT10 GALNT15 GALNT17 GALNT5 GALNT7 GALNTL6 GALR1 GCK GDAP2 GFI1 GFPT2 GFRA2 GHITM GK5 GMPR2 GNAL GNAZ GNB1L GNE GNG2 GNPDA2 GOLGA8N GOLPH3 GOLPH3L GPBP1 GPM6A GPR101 GPR137C GPR149 GPR151 GPR21 GPR34 GPR85 GPRIN3 GRHL1 GRIA1 GRIK2 GTF2IRD1 GUCY1A2 GYS2 H1-8 HABP2 HACE1 HAS2 HCN1 HCRTR2 HDAC9 HECW2 HHAT HIF3A HINT1 HIPK3 HLA-DRB5 HMGN5 HROB HS3ST1 HSP90AA1 HSPA4 HTR2A HTRA1 HUNK HYCC2 IFNA4 IGF1 IGSF3 IL20RB IL6R IMPA2 INHBB INPP1 INPP4B INSM2 IRF2 ITGA6 ITM2A IZUMO3 JADE1 JPH1 KANK2 KAZN KCNC2 KCNE3 KCNH5 KCNH8 KCNIP4 KCNJ18 KCNJ3 KCNJ5 KCNK9 KCNN2 KCNU1 KCTD16 KCTD17 KCTD2 KDM4C KDM6B KHDRBS2 KHDRBS3 KIAA0825 KIAA1217 KIAA1549 KIF16B KIF21B KIF2A KLHDC7A KLHL32 KRTAP9-7 KSR2 KTI12 LACTBL1 LARGE1 LARP7 LCMT1 LDLRAD3 LETM2 LGI1 LIFR LINGO2 LMO1 LOC102725191 LPCAT1 LRATD1 LRBA LRRC53 LRRK1 LRRTM1 LRRTM3 LSM14A LSM5 LUZP2 LYPLAL1 LYVE1 MAB21L2 MACF1 MAEL MAF MAGEB6 MAGEC3 MANSC1 MAOA MAP2 MAP4K3 MAP9 MAPK10 MAST4 MAU2 MCCC2 MED28 MEF2C METTL18 METTL21C METTL4 MFAP3 MGAT4C MGAT5 MGST2 MICAL2 MIER1 MIGA1 MIS18BP1 MKNK2 MLF2 MLLT10 MMP16 MMP27 MOB2 MOXD1 MRI1 MROH2B MRPL23 MRPS25 MRPS28 MRPS31 MSI2 MSTN MTCL3 MTNR1A MTRF1L MYO16 MYO18B MYO3B MYRIP NAIP NANOS1 NAP1L3 NAV3 NBN NBPF10 NCOA4 NDUFS4 NEDD4 NETO2 NEURL1 NEUROD4 NFIB NFIC NFKB2 NKAIN2 NKAIN3 NKX1-1 NKX2-8 NMUR2 NPAS2 NPIPB11 NPTX2 NPY2R NR1I2 NR3C2 NRCAM NRP1 NRXN3 NSMAF NSMCE2 NT5C2 NTRK3 NUBP1 NUP210 NYX OLA1 OPHN1 OPRM1 OR10A4 OR10G4 OR11H12 OR11H2 OR1L8 OR2T5 OR4A5 OR51F1 OR52A5 OR8B2 OR9I1 OTOF OTOG OTOL1 OTOR OXCT2 OXR1 PACS1 PAH PALD1 PALM2AKAP2 PAM PAQR3 PARP8 PAX6 PCDH11Y PCDH15 PCDH7 PCSK9 PDE1C PDE3A PDE7A PDS5B PEX5 PHF14 PIK3C3 PIM1 PIP4K2A PITPNM2 PKD1L3 PKIB PKP4 PLA2G3 PLA2G4A PLCL1 PLD5 PLEKHG1 PLEKHM3 PLXNA1 PNLDC1 POM121L12 POU3F4 PPFIA2 PPM1F PPP1R12A PPP2R2B PPP2R3A PRDM8 PRDX6 PRELID2 PRLR PROKR2 PROS1 PRR16 PRR20D PRSS23 PTF1A PTN PTPN1 PTPN9 PTPRD PTPRG PTPRM PTPRQ PTPRT PTX3 PUS7L PXDNL QSOX1 QTGAL RAB12 RAB30 RAB3B RAD51B RAI14 RALA RALGAPA2 RALGPS1 RALYL RAN RAP1GAP RAPGEF6 RARB RASSF6 RBM41 RCE1 RELN REPS2 RFC3 RFK RFLNA RFPL3 RGS18 RHEB RIGI RIMS2 RLBP1 RNASE1 RNF13 RNF220 RNF222 RNF8 RNGTT ROBO1 ROBO2 RORB ROS1 RP1 RPA4 RPAP2 RPRM RPRML RPS6KA2 RRP15 RTTN RUNX2 RYR3 SAMD3 SAP30BP SARDH SCAF8 SCG2 SCN2A SDF4 SDS SEC61A1 SELENOK SEMA5A SEMA6D SENP2 SEPTIN2 SERGEF SERP2 SERPINA11 SETD9 SFMBT2 SFXN5 SGCD SH3RF1 SHISAL2B SHTN1 SIAH3 SIM2 SIPA1L2 SLC12A2 SLC12A6 SLC17A1 SLC1A3 SLC22A23 SLC25A52 SLC2A10 SLC2A11 SLC38A3 SLC38A4 SLC38A9 SLC39A10 SLC39A8 SLC6A1 SLC6A13 SLC6A2 SLC6A3 SLC7A3 SLCO3A1 SLCO4C1 SLCO5A1 SLIT2 SLITRK1 SMARCAD1 SMIM15 SMIM23 SMURF1 SMYD3 SNORC SNTG1 SOCS1 SORCS1 SP140L SPAG16 SPANXN4 SPATA22 SPATA7 SPC25 SPOCK1 SPOCK3 SPTSSB SRFBP1 SRGAP1 SRSF11 SSPN SSTR1 ST8SIA4 STAP2 STARD4 STK17B STON2 STOX2 SULF2 SYT14 SYTL3 TACSTD2 TAF5 TANC2 TANGO6 TASP1 TBC1D12 TBC1D22A TBC1D32 TBC1D3D TCF12 TEAD1 TECRL TENM2 TENT4B TERF2 TEX29 TEX9 TFAP2B TFG TFPI2 TGM1 TGM5 THNSL2 THOC1 THSD4 THSD7A TIAM2 TINAG TLL1 TM4SF4 TM6SF1 TMC2 TMEM108 TMEM130 TMEM131 TMEM132B TMEM17 TMEM170B TMEM178B TMEM218 TMEM247 TMEM25 TMEM270 TMEM64 TMEM80 TMEM86A TMEM98 TMOD2 TMOD3 TMPRSS4 TMPRSS9 TMSB4Y TNFRSF19 TNFSF18 TNIP2 TNR TOX2 TPK1 TRABD2B TRAM1L1 TREH TRIB1 TRIM16 TRIM32 TRIM42 TRIM49 TRIO TRPC4 TSHZ3 TSKS TSPAN14 TSPAN5 TTC1 TTC23 TTC29 TTC39C TXLNG TXNDC5 TYK2 UBE2D2 UBE2E2 UGGT1 UGT3A1 UNCX UPP2 USH2A USP1 USP24 USP40 VAMP4 VBP1 VDAC2 VEGFC VIPR1 VPS8 VSIG1 WNT3 XPC XTBD1 XYLT1 YIPF5 YJU2B YPEL1 YTHDF1 ZBBX ZBED3 ZC3H12C ZC3H15 ZCCHC2 ZFAND3 ZFP64 ZFR2 ZFTA ZFY ZHX2 ZKSCAN2 ZMYM6 ZNF148 ZNF257 ZNF267 ZNF277 ZNF280D ZNF385B ZNF407 ZNF45 ZNF521 ZNF587 ZNF605 ZNF658 ZNF678 ZNF692 ZNF703 ZNF778 ZNF850 ZNHIT6 ZPLD1 ZSCAN31
